Paper: PMC7824480 (part 3 of 3)
Source: Rummagene, which extracts columns of genes from supplementary tables. Genes are given as human symbols even where the study used another organism, and not in the table's order.

Column: cells-10-00025-s001.xlsx-p63_inter-Unnamed_41
Caption: Click here for additional data file
Genes (20): HNRNPR, CSNK2B, SSR4, SNRPA, HNRNPK, PLS3, HNRNPL, DHX9, UPF2, RPL13A, RPL12, POLR2C, RPL3, HSPA5, RPLP0, PSMD14, HNRNPA3, ATP5F1A, CCT8, RPL24
